Paper: PMC3792967
Gene lists read by software from the paper's tables and supplementary files (Rummagene). Names were converted to human gene symbols, whatever the organism studied; row order is not kept.

Column: pone.0074821.pdf-0-Unnamed_2
Genes (11): C3AR1, C5AR1, CD81, CD93, CFD, CFP, FYN, ITGAL, ITGAX, ITGB2, STAT4

Column: pone.0074821.s010.docx-7-; pone.0074821.s010.docx-9-
Caption: patients with Seasonal Allergic Rhinitis (SAR, see abbreviations and acronyms in Table S1 in **Text S1**)  Table S1, Abbreviations and acronyms. Table S2, Meta-analysis of KEGG pathways enrichment showing consensus of GSEA and Hypergeometric test. Complement system is one of the top pathways related to immune system. Table S3, Meta-analysis of the GO term enrichment showing consensus of GSEA and Hypergeometric tests of the gene sets having more than 3% of genes differentially expressed. Table S4, Top 10 pathways associated with allergic grass pollen sensitisation identified by GSEA analysis using MAGENTA. Table S5, Gene ontology terms enrichment analysis using DAVID. Table S6, KEGG pathway enrichment analysis using DAVID. Table S7, Co-enrichment analysis of gene expression and genetic variations using IPA pathway definitions implicates complement system and INPAR-N in the pathogenesis of allergy. Table S8, Complement system genetic variations associated with pollen allergic sensitisation ranked by adjusted p-value. Table S9, Meta-Analysis of the complement system genes differentially expressed in response to pollen in atopic individuals. Table S10, Genes of the complement system differentially expressed between atopic and controls treated with pollen. Table S11, INPAR-N direct and indirect proteins connectivity is statistically significant, suggesting their involvement on common mechanism. Table S12, Disease network INPAR-N genetic variations associated with pollen allergic sensitisation ranked by adjusted p-value. Table S13, Meta-analysis of the disease network (INPAR-N) genes expression showing all transcripts available in both microarrays sorted by meta-analysis p-value. Table S14, Biological coordination in atopic patients (cases) is disrupted in response to pollen allergen (replication dataset). Table S15, Subset of genes that interact between the complement system and T cell activation (Ingenuity® IPA). Methods S1. (DOCX)  Click here for additional data file
Genes (46): C1QA, C1QB, C1QBP, C1QC, C1QL1, C1QL2, C1QL3, C1R, C1RL, C1S, C2, C3, C3AR1, C4A, C4BPA, C4BPB, C5, C5AR1, C6, C7, C8A, C8B, C8G, C9, CD46, CD55, CD59, CD93, CFB, CFD, CFH, CFHR1, CFHR2, CFHR3, CFHR4, CFHR5, CFI, CFP, CLU, CR1, CR1L, CR2, ITGAM, ITGAX, ITGB2, VTN

Column: pone.0074821.s010.docx-8-Discovery_dataset
Genes (36): C1QA, C1QB, C1QBP, C1QC, C1RL, C1S, C2, C3, C3AR1, C4A, C4BPA, C5, C5AR1, C6, C7, C8A, C8B, C8G, CD55, CD59, CD93, CFB, CFD, CFH, CFHR1, CFHR2, CFHR3, CFHR4, CFHR5, CFP, CLU, CR1, CR2, ITGAM, ITGAX, ITGB2

Column: pone.0074821.s010.docx-8-Replication_dataset
Genes (39): C1QA, C1QB, C1QBP, C1QC, C1QL1, C1QL2, C1RL, C1S, C2, C3, C3AR1, C4A, C4BPA, C5, C5AR1, C6, C7, C8A, C8B, C8G, CD55, CD59, CD93, CFB, CFD, CFH, CFHR1, CFHR2, CFHR3, CFHR4, CFHR5, CFI, CFP, CLU, CR1, CR2, ITGAM, ITGAX, ITGB2

Column: pone.0074821.s010.docx-10-Symbol
Genes (6): C1QBP, C3AR1, C5AR1, CD93, CFD, CFP

Column: pone.0074821.s010.docx-12-; pone.0074821.s010.docx-15-Symbol
Genes (19): AGER, C3, C3AR1, CD46, CD55, CD81, FN1, FYN, ICAM1, ICAM3, ITGA3, ITGA5, ITGAL, ITGB2, LCK, MOG, PECAM1, SRC, STAT4

Column: pone.0074821.s010.docx-13-Discovery; pone.0074821.s010.docx-13-Replication
Genes (17): AGER, C3, C3AR1, CD55, CD81, FN1, FYN, ICAM1, ICAM3, ITGA3, ITGA5, ITGAL, ITGB2, LCK, MOG, SRC, STAT4
